Paper: PMC8421267 (part 1 of 2)
Source: Rummagene, which extracts columns of genes from supplementary tables. Genes are given as human symbols even where the study used another organism, and not in the table's order.

Column: JCB_202106115_DataS3.xlsx-D_Figure_4c-Gene_Name
Caption: (green), Golgi-resident integral membrane proteins (magenta), all other glycoproteins (cyan), based on Swiss-Prot (see **Data S3**)  shows proteomic data comparing WT and ΔGOLPH3;ΔGOLPH3L cells  Click here for additional data file
Genes (1048): DHX36 RPL7A RPS13 SMC2 MRPL4 PON2 HS2ST1 CLPB HSP90AB1 USP7 OTULINL MAP7D1 RPL10A ILF3 TCOF1 PHKG2 G3BP2 LEMD3 SNRPD2 MMS22L PTDSS2 CYP2S1 SUN2 SART1 CLN6 SLC25A5 RBBP7 TRAPPC10 TMPO COQ8B HMOX1 AAR2 EIF4A3 NDUFA8 RBM28 HROB TMPPE MTREX RTN3 SNX14 DPM1 RPLP2 VDAC1 RFC4 ELOVL1 SLC35F2 SYNE3 GRPEL1 NUDT21 UQCC3 ZNF787 YWHAH HAX1 CSDE1 TRMT5 UNC50 TRAM2 FAF2 PRKDC EXTL3 GNPTG NDC1 ALDH3A2 TBCD LMBRD1 DGAT1 HSPA5 STEAP3 ZFPL1 CSNK1E TPR PRPSAP2 HEATR1 MBLAC2 GOLM1 FAM241B TOMM70 XPO6 CALU WASHC4 MSH6 GGCX NIPBL TOP1 STX4 RPS2 CYB5R3 NOP14 CKMT1A ABHD12 PISD NGDN RPA1 RPS18 RDX SERPINH1 EHD1 LDHA CHST14 RPL27A SLIRP AP3D1 NUP93 SLC35F6 ITGA6 SLC30A9 TSLIG3A GPRC5C RARS1 IPO11 LMAN2 NCAPG ALG3 LYRM4 ITGB1 DHX9 COPB2 DNAJA3 EXOSC10 DYNC1I2 NCBP2AS2 TMEM106B PSMC5 LUC7L DYNC1H1 MCAT NME1 DDX54 LETMD1 CBR3 PGAP4 NUP205 DNAJA1 FKRP PDHA1 MAN1B1 RPL15 TMEM245 RPL4 DDX1 GSTP1 GSTM3 TTC21B TBC1D10A NDUFB11 PHGDH RPN2 PLOD1 LANCL1 PACC1 ATP5MF SLC25A3 UFL1 UQCRC1 OPA1 OGFOD3 PDS5B SLC39A14 TMED1 SELENON FUS PTGFRN SSBP1 ECE1 SNRNP70 KARS1 COPA ENTPD4 CIB1 B3GAT3 CCDC126 RPS15 MTOR NAT14 ADRM1 MRPL17 SCFD1 PIEZO1 LAMP2 CNIH4 H1-10 ATP5F1A FAM162A TMEM33 COA1 TOR1AIP1 ATP2A2 B4GALT3 SURF4 CHST12 TBL2 CPD CREB1 YBX1 DHODH HSPA8 EPRS1 POLR3A ECSIT COMTD1 TIMMDC1 RPS16 MFN1 MRPS34 GPAA1 TIMM13 JUN RETREG3 NOP2 MGAT1 LRRC59 IGF2BP1 PRPSAP1 PELP1 PWP2 RPL30 GALNT6 SMARCC2 NT5DC2 RPS20 EXOG PHKA2 DROSHA HNRNPH2 TUBB6 OSTC TFCP2 GOLGB1 POLR1A STX18 TNFAIP1 EIF3A POLR3B RBBP4 CHPF2 DHX15 RPL23A EEF1B2 NRM FAR1 HIGD2A EIF3B HSPA6 UGGT2 YIPF3 UTP20 XPOT NMT1 ARL6IP6 NAMPT EIF2AK2 AIMP1 B4GALT7 COPB1 GNB1 FDFT1 TYK2 SEC61B RPS14 RFT1 FOCAD C6orf47 CUL7 SERBP1 TNFRSF10B GALNT1 ARFGEF2 MACROH2A1 IQGAP3 AURKA RPL36 PRPF4 TPST2 GOLT1B CYC1 SLC3A2 AAAS G3BP1 RPS3 RPL6 LMBRD2 TMEM161A HNRNPD CSGALNACT2 ZFR WDR4 HNRNPA0 GTF3C3 BCAS2 ACTB PURB PRPF31 SEC22B COX15 ACTG1 SFT2D2 DCTN1 PTK7 TRIM25 SLC16A1 GLG1 MCM4 SCO1 OPA3 PIGT NUP107 XPO5 WBP11 IPO9 EGFR GOLIM4 EPB41L3 CHP1 SPTLC1 HADHB CLTC ALYREF TIMM50 AP1B1 NCAPD3 DNAJB12 RTRAF UNC45A MRPS9 YIPF6 SYMPK RPL8 HSPA9 DAP3 IQCB1 SNRPD1 CPSF6 FASN LRPPRC NDUFA13 SMC4 HNRNPF ATP2B1 SCAP CAD ELAC2 VAMP3 NOP56 RPS3A PLOD2 CNOT9 EXT1 RABL3 SMPD4 UGT8 SF3B6 QPCTL COG2 DHCR7 HNRNPA2B1 TMEM109 FAM20B AAMP RPS11 SLTM TELO2 CCT3 TSFM MYO19 NDUFS8 NDUFA5 ARCN1 MRPL11 ATP5F1B LTAP1 LTN1 SF3B1 TMEM192 MRI1 WASHC5 PRDX1 ELAVL1 CTNNA1 CANX SRSF4 RER1 SRP9 KPNA3 MDK NEMF YWHAG SRSF5 RPS23 QRSL1 SCCPDH RPS12 SLC1A3 PIGU HSPA4 GADD45GIP1 NOC3L TM9SF4 STAU1 MT-CO2 YBEY PRPF19 KPNB1 EEF2 ACAD9 METTL26 SLIT2 TENM3 SCD IGF2BP2 SLC27A2 IMPDH2 MAGED2 ZC3H4 NCAPG2 HACL2 LPCAT1 TMEM41B TM9SF3 DLD LMNB1 PSMD11 SFPQ HSP90AA1 ABCF1 RTCB CDK5RAP2 XRN2 COPG2 WWOX ALG9 KPNA2 SLC25A11 NDUFB7 NME2 ATP5MK ACLY NSUN2 HNRNPH3 STX8 VTI1B ATAD3A MANEA PSMD1 UBE3C XYLT2 PGAM5 IER3IP1 ENDOD1 RPL23 UNC93B1 TMX1 SRRM1 CNNM4 HNRNPL RPS24 THEM6 NPTN COX5A NUP188 TMEM167A DDX5 RPL27 PPP2R5D SLC25A19 STRBP GDAP1 MISO1 TUBB2B CDC5L TMEM41A AUP1 REEP5 SLC25A6 DDX17 RRP1 SRP72 PDIA6 CCDC167 DNAJC10 TTI1 SLC25A17 NDUFA9 GALNT16 AP3B1 DIPK2A MRPL54 TRMT1 FIS1 LDHB LARS1 GANAB PHB1 ABCB10 UBA1 TRIM28 DDX50 POLG SF3B3 NAA50 DNAJA4 WDR36 TRIP13 MYH10 TUBB4B CCAR2 PTPMT1 TMED4 RPL31 H4C1 PARP1 GOLM2 UQCC1 NDUFV2 ZW10 RPS21 CSNK1D NME3 OCIAD1 EBAG9 HNRNPM SNRPE HNRNPH1 SRP14 EFNB1 NIFK YBX3 KIAA2013 GHDC CUX1 SART3 CDK1 SSB ATM DNAJC25 UQCR10 RPSA NDUFB6 UQCRC2 CAND1 AP2B1 SPNS1 RPL22 MSN COX6C COA3 FLNA ELOVL5 PARP16 SPPL2B RBM27 NOC2L LIN28B NDUFAF4 RPS27 AGK C1GALT1 OLA1 TUBA1C COQ8A FADS2 RPL7 CHAF1A GOLGA5 ATP1A1 SLC19A1 STOML2 TMEM177 MRPL38 ITGA3 ARL10 RPL18A UQCRQ YWHAE PGS1 CEP192 AP2A1 RAD50 ADCY6 MBTPS1 GPD2 PSMC3 LRCH4 CDS2 THUMPD1 MMS19 NLRX1 NAT10 MAN2A2 LARP1 MOGS PABPC4 CNNM3 TMCO1 RPS9 NHERF2 UXS1 SRPRB SYNE2 VAMP2 USP22 C1QBP ARL6IP1 DHCR24 NDUFB9 WHR1 FAM174A CANT1 NDUFB4 YWHAZ RPL14 TIMELESS RFC3 EPB41 EMD HACD2 MYBBP1A GTF2I TMEM11 STX12 STXBP3 IPO7 RHBDD1 SLC35E1 IARS1 PXMP2 SRPK1 RPL32 RBM26 EEF1G NDUFS2 PABPC1 HP1BP3 GALNT2 LETM1 TRAM1 TAMM41 GPAT4 DHRS7B TCP1 PREB RPL3 PDCD2L RBMX XPO1 SLC39A6 GSS EXD2 MGAT2 PRAF2 DNAJB11 BCS1L TSR1 GXYLT1 HSPD1 DUS1L KNOP1 RSL1D1 NOC4L AP2A2 SSR3 FHIP2A STT3A CERS2 MRPL12 SKIC3 GLT8D1 VKORC1 RPL10 NME4 DOCK6 RUVBL1 GCN1 SLC27A4 FANCD2 HNRNPR TMEM68 HNRNPAB LEMD2 PRPF6 HELLS SGPL1 RBM14 ALDOA PAM16 TP53I11 RPL29 CKAP4 BPNT2 NHERF1 RPS28 TBC1D10B COPZ1 VAMP4 SMARCA5 FTSJ3 SHMT2 HNRNPK KTN1 GATC NPM1 ERG28 HIGD1A ATP5PO POLRMT ATAD1 CYFIP1 DNAJC7 TOP2A NDUFS3 ATP5PD TTI2 DDOST TNPO3 SNRPC PHF6 STX7 EPB41L2 RPL13 MRM3 CIAO2B DUS2 CTCF CCT2 MRPS23 GNL3 GALNT7 RPS8 ESF1 RFNG ATAD3B DDX21 TMED9 HSD17B10 MAN1A2 LPGAT1 GCNT1 U2AF1 PEX16 CDC42 SF3A3 NRF1 INTS3 ZC3HAV1 RTN4 CCT8 DNAJA2 FAM3C BCAP31 MAN2A1 VCP CISD2 GALNT10 NDUFS7 MPDU1 GAPDH AURKB STIP1 FUT8 BRI3BP ILF2 BCKDK RBM39 TRMT10C MRPL10 TPP1 ACTR1A NDST1 QSOX2 MED23 RRP12 MRPL40 NSUN5 ALG12 CBR1 SNRPD3 HNRNPU AGPAT4 PGRMC2 TIMM44 HSP90B1 TMED10 SIGMAR1 NCAPD2 AFG3L2 CEPT1 FANCA XRCC6 RPL38 B4GAT1 RDH14 ADGRL2 SFT2D3 COXFA4 NFS1 PPP2R1A TFB1M KIAA0319L RNF126 PEX3 DRAP1 LCLAT1 NDUFAF3 VAMP8 DDX47 FAU GOLPH3 BRF1 CSE1L NARS2 SYNCRIP PIGS MRPS28 MCM7 ASPH HADHA CEBPZ IMMT ABCB7 B4GALT5 TRABD SRRT RPL5 SORT1 RPL24 RPS19 VDAC2 RUVBL2 DDX41 AGPAT1 SNRPA1 PRPS1 DNAAF5 EIF2S1 PYCR1 MAOA RACK1 ING3 SMC1A UQCC2 RPL9 YME1L1 SELENOH YIF1B DCAKD TEX10 VWA8 SETD9 NDUFB5 CCT5 IPO5 GOSR1 DARS2 SF3B2 THRAP3 NDUFS1 PSMD7 POLR1C PPP6R3 RPS7 SCD5 PDF SNRNP200 EZR TUBB8 PGRMC1 PIGK RPL35 AP2M1 DNAJB6 RPL11 RPS5 SEC61A1 LTV1 MYO1D TUBB PPP2R5C CCT4 TMEM201 TSKU PDS5A EIF2S2 RCN1 VAPA SRP68 U2AF2 SACM1L ERH SERINC1 ALG1 RFC1 PABPN1 ESYT2 PNPLA8 DDRGK1 GOLPH3L FAM114A2 EXT2 NAP1L1 SUB1 COX20 VIM DGKE DDX18 GNPTAB IPO4 SSR4 TPST1 APMAP NDUFB10 GRWD1 SCO2 TMEM43 ITGB6 EFTUD2 MTDH RPS29 PES1 POLDIP3 DHX30 MATR3 ENO1 RPLP1 BRAT1 HNRNPUL2 NARS1 RPS6 GRSF1 HNRNPDL PSMD3 TECR TMEM97 SRSF3 MYH9 RHOT1 POMGNT1 SMIM20 ESYT1 SEC62 FAM120A BCAM UGGT1 NAP1L4 P4HB TMED2 RPS25 LPCAT4 TM9SF1 ERMP1 GTPBP4 SMARCA4 PHKA1 CNOT1 GLCE HSPH1 DARS1 STEAP2 IGSF8 GLRX3 ACSL4 ENPP1 DHRS13 BYSL NONO SMC3 INTS1 HNRNPA3 MDN1 RPN1 FANCI GATB ABCD3 TIMM8A ARMCX3 MON2 TGOLN2 COPE SLC1A5 VARS1 CLPTM1L RPL17 ME2 RPS4X NIPSNAP1 NCSTN SNRPA DHX57 PTTG1IP GSTCD RPS15A MGAT5 POLR2H WDR77 OXA1L VKORC1L1 TOMM20 NXF1 YWHAB LMF2 ATP5PB MTHFD1 COPG1 CIAO1 RPL18 RIF1 P2RX4 HACD3 SF3A1 DNAJC19 PUS7 STX10 VTI1A NUDC SSR1 CTPS1 B4GALT4 MAGT1 EEF1D PHKB NUCLEOLIN HSD17B12 SLC25A1 RPL12 SPTLC2 RPS17 DDB1 RPL19 PNPLA6 ST3GAL1 ATP5F1C RCN2 FASTKD4 MRPS27 MGAT4B CCT7 PHB2 XRCC5 TUBB4A USP9X ARL6IP5 PURA PRPF8 CHCHD1 PCBP1 TMEM126A SLC25A4 NOP9 MCM3 EI24

Column: JCB_202106115_DataS4.xlsx-A_COPI_GOLPH3_COPI_GOLPH3--Gene_Names
Caption: bound to GOLPH3+3L in vitro to those that did not (Fig. 6 A and **Data S4**)  lists proteins used for bioinformatic analyses  Click here for additional data file
Genes (54): ZFPL1 GOSR1 STX5 GLCE ALDH3A2 TPST1 MGAT2 BPNT2 CHST14 FUT8 B4GALT1 GALNT1 FAM20B GLT8D1 C1GALT1C1 GOLM2 GALNT3 APMAP CUX1 SEC22B HS2ST1 BET1 CD70 VAPA MYOF B3GAT3 LNPEP MAN1A2 EPHX1 B4GALT5 MGAT1 GOSR2 MAN1B1 GOLM1 ST3GAL4 MAN2A1 B4GAT1 MGAT4B CANT1 GOLIM4 POMGNT1 CHPF2 IFITM1 GALNT2 MANEAL STX10 ST3GAL1 GALNT7 ECE1 C1GALT1 ATP1B1 UST GALNT10 GOLGB1

Column: JCB_202106115_DataS4.xlsx-B_Degraded_Non-Degraded-Gene_Name
Caption: bound to GOLPH3+3L in vitro to those that did not (Fig. 6 A and **Data S4**)  lists proteins used for bioinformatic analyses  Click here for additional data file
Genes (181): SPCS3 GALNT1 GLT8D1 POMGNT2 C1GALT1C1 COMTD1 MAN1A2 C6orf89 ECE1 MAN1B1 CT83 STX7 MYRF HS2ST1 TMEM106B LFNG CHPF MGAT2 ENPP1 MAN2A2 GALNT10 MGAT5B MANEA GOLM1 GOLGB1 JPH1 B3GLCT SGCB VAMP8 LARGE2 FKRP MGAT4B OGFOD3 GCNT1 EDEM1 TMEM98 B3GAT3 GGT7 EXT2 SYNE3 B4GALT7 COMT UBE2J2 STX10 ALDH3A2 HS6ST1 ERLIN1 POMGNT1 ATF6B EXTL2 MGAT5 FUT8 ENTPD6 CUX1 TOR1AIP1 B4GAT1 CD70 DYSF CHSY1 GALNT18 STX2 TPST1 STX3 VAMP5 STX4 CHST12 PLD3 CHST14 B3GNT2 B4GALNT1 MOGS GOLIM4 GALNT11 TENM2 ASPHD2 BPNT2 CHPF2 MYOF SYNE1 C1GALT1 PIGA RFNG ATP1B1 SLMAP LRRC59 STX18 GXYLT1 GOSR1 CCPG1 TPST2 ZFPL1 MAN1A1 NCEH1 FUT4 JPH4 DMPK DNAJB12 VTI1A CNST GALNT16 FAM234A MGAT1 B4GALT4 SUN1 SCARA3 ATF6 GOLM2 STX6 P4HTM CABP7 TOR1AIP2 STX16 SEC11C VTI1B DIPK1A VAPA GALNT2 GALNT6 SLC3A2 ABHD13 VAMP4 ABHD12 DHRS7B VAMP2 GOLGA5 STX8 SEC61G PARP16 TFRC NAGPA CKAP4 FAM3C XYLT2 GLT8D2 USP19 ITM2B CHST3 FAM20B CHST6 ST3GAL1 CLEC2B ATP1B3 GALNT7 BNIP1 VAPB SEC22B BET1L GNPTAB APMAP ERLIN2 LNPEP SUN2 ITM2C POMK SEC61B STX5 SEC11A MAN2A1 B4GALT5 VAMP7 STX12 KTN1 PREB ERAP1 CHSY3 GLCE CANT1 B4GALT3 BET1 EXT1 GOSR2 UBE2J1 GALNT14 B3GALNT1 UXS1 B4GALT1 USE1 RXYLT1 EXTL3 ASPH DNAJB14

Column: JCB_202106115_DataS4.xlsx-C_Uniprot_ER_Golgi_PM-Gene_Name
Caption: bound to GOLPH3+3L in vitro to those that did not (Fig. 6 A and **Data S4**)  lists proteins used for bioinformatic analyses  Click here for additional data file
Genes (366): SMIM1 CHST13 B3GALNT1 C1GALT1C1 EXTL3 GAL3ST3 P4HTM KLRD1 ST3GAL6 B4GAT1 GALNT12 ASPHD1 ASGR1 GALNT16 POMGNT2 COL13A1 AOC3 TMPRSS11A APMAP FUT2 B3GALT5 ST6GAL1 MFNG GALNT14 GALNT5 FUT9 HS3ST2 TNF PPP1R3F ATP1B2 SEC61B OGFOD3 SPCS3 CORIN HS2ST1 GALNTL6 CLEC1B B3GALT6 ST8SIA2 B3GLCT COL25A1 FOLH1 GGT1 NFE2L1 GALNT6 CLEC2B EPHX1 TNFSF18 ECEL1 B3GNT4 MGAT4C C1GALT1 SEC61G CD40LG FKTN PIGL TMPRSS11D GXYLT1 GALNT3 TRAF3IP3 B3GNT8 C1GALT1C1L FUT6 ENPP3 ST3GAL1 CLEC4G CLEC6A GOLM1 CHST2 FAAH B3GALT1 STX2 NCEH1 A4GALT ST8SIA4 RDH11 AADAC MGAT3 TNFSF9 MRLN CLEC4F CYP4Z1 CSGALNACT2 TNFSF10 TENM3 POFUT3 PHEX B3GAT2 MGAT5 B3GNT5 LVRN FUT5 KLRF1 TMPRSS11B ST8SIA6 KLRG1 RTP3 RTP1 GGT6 MAN1A2 ST6GALNAC2 ATP4B A4GNT COMTD1 TNFSF4 KLRF2 CHST12 CCPG1 KLRB1 LARGE2 MAN1A1 MYRF DIPK1C B3GNT9 FUT4 CLEC7A GOLGA5 B3GNT2 COMT EDEM1 KLRC3 ST8SIA3 CD70 CHST1 ST6GALNAC1 LTB GGTA1 FUT3 SERP1 UBE2J2 CD209 TNFSF8 COL17A1 TMPRSS11E CD72 COL23A1 CD69 UBE2J1 GALNT15 EPHX4 CNST HS3ST6 PLSCR1 CHST15 MFRP CHSY1 ST8SIA5 EXTL1 GLT8D1 MINAR1 LRAT NAALADL1 TMPRSS3 KEL ATP1B3 POMGNT1 ALG5 CHST5 TENM2 B4GALNT3 SMIM23 CLEC2A GLDN ERAP1 HS3ST4 USP19 ASPHD2 B4GALT6 DHRS7B FAP MAN2A2 TNFSF15 TMPRSS6 GGT7 FAM20B B4GALT7 SEC11A ATP1B1 ST3GAL4 ABHD13 TMPRSS13 B3GNT7 ABHD14A FASLG NDST2 XYLT2 DPP10 ST14 A3GALT2 GCNT2 TNFSF12 MGAT2 TMPRSS2 GLT6D1 TNFSF14 RTP4 ASIC1 NDST3 PLAAT4 CEND1 EXTL2 CHPF2 CLEC1A KLRK1 ABHD2 FCER2 MAN1B1 GAL3ST2 SEC11C IFITM2 TPST2 GOLM2 ABO TENM1 GGT5 B3GNT6 CHST14 SGCD ASGR2 CHST10 ST6GAL2 GALNT4 STX1B HSD11B1 GXYLT2 TNFSF11 ST6GALNAC3 SLN PXYLP1 CLEC10A RFNG GALNT8 ASPRV1 CLEC4A IFITM1 GCNT3 CREB3L2 ATF6B CHST8 DIPK1B TMPRSS9 KLRC4 RGS9BP ST6GALNAC4 B3GAT3 CLEC4E PIGA NPTXR XYLT1 MGAT5B BET1L NAALAD2 MOGS CREB3L1 GALNT10 GALNT9 MMP23B LARGE1 POFUT4 ST3GAL2 SGCZ B4GALNT4 LFNG CEMIP2 CHST11 MGAT4A GCNT7 ITM2A GCNT4 UXS1 GASK1B XXYLT1 TFR2 ERAP2 PLAAT2 GLCE CHST3 MGAT4B RTP2 PLVAP CLEC9A CLEC4M ST6GALNAC5 UST GALNT18 CT83 PLSCR4 NDST4 MMEL1 CLEC12B GLT8D2 MGAT1 GBGT1 USE1 GALNT7 ABHD1 FIBCD1 FAM234A SGCG PLSCR2 NDST1 FUT8 KLRC2 MAN1C1 DNAJC16 CSGALNACT1 DPP6 B4GALT5 HS6ST2 TRHDE GOSR1 GALNT11 DIPK1A GOLGB1 FER1L6 GALNT13 POMK HS3ST5 CLEC17A HS3ST3A1 GAL3ST4 B4GALT3 B4GALNT2 GCNT1 B4GALT4 BTNL2 CHST7 CHST4 B3GALT9 KLRC1 B3GALT4 ABHD3 MGAM2 SGCB ALG1 MANEAL CHSY3 TMPRSS5 TPST1 B3GALT2 CHST9 CHPF MANEA TMPRSS7 HSD17B2 TENM4 ST3GAL3 CLEC2D B4GALT2 CHST6 SI SCARA5 SERP2 ST8SIA1 MAN2A1 TMPRSS11F TMPRSS15 PNPLA3 ERLIN1 SLMAP FICD TNFSF13B HS6ST3 AADACL4 GALNT17 FUT7

Column: JCB_202106115_DataS2.xlsx-A_Raw_Data-Gene_names
Caption: and 18 GOLPH3L-specific. In total, 692 proteins were enriched by either GOLPH3 or GOLPH3L (**Data S2**)  provides comparison of affinity chromatography data to COPI vesicle proteome  Click here for additional data file
Genes (1116): NAP1L4 GCNT1 ST3GAL4 RPS14 ARCN1 MGAT4B TPR RPL14 TRIP13 XRCC5 RPS6 RARS1 ALG9 GSS CERS2 EMD RPL23A LMF2 KIAA0319L CUL7 RIF1 UGGT2 SFT2D3 B4GALT4 IGF2BP3 RPS25 SELENOH ATP5PB SPNS1 FAM114A2 RPS27 RPS2 CEBPZ SUN2 VAMP3 UQCR10 SYMPK LUC7L POLR3B AGPAT4 EIF3B RSL1D1 PHKA1 DDX54 TUBB6 GXYLT1 NDUFS8 MFN1 PRPSAP2 UST BCAS2 RPL9 MPC1 RPLP1 SMPD4 MCAT SYNCRIP COMTD1 MRI1 HADHB KPNB1 PPP2R5D ARL6IP6 RNF126 HMOX1 CYFIP1 STX10 RPL29 ATP5PO EXD2 ADAMTS1 LAMP2 GGCX MDK ATP5MK PYCR1 NXF1 XPO1 MT-CO2 SMIM1 EZR MGAT5 RPL6 DDX18 UBE3C COG2 CIB1 GOLM2 FIS1 COPG1 SF3B2 MRPL40 ALG3 HSP90B1 RPL19 UQCC2 MTOR TNFAIP1 SURF4 SERPINH1 RBM14 SLC27A4 UNC50 TTC21B HES4 TMEM43 CHPT1 NLRX1 NPTN MRPS23 PSMD3 B3GAT3 DNAJB12 LETM1 ABHD12 ALDH3A2 PLOD2 FKTN DCAKD OTULINL SMC3 MRPS27 TIMMDC1 CUX1 YME1L1 SNRPE EIF2S2 MRPL54 BRF1 POLR1A XXYLT1 SCO2 INTS1 SNX14 CLTC WDR77 NDUFB11 SNRNP200 HSPA5 GOLGA5 CTPS1 TPST1 DDX50 HACD2 METTL26 YIPF3 HSPD1 PEX11G NIFK C6orf47 MYH10 RPL8 YBEY GNAZ ADGB TUBA1C ESYT1 ITGA3 CBR3 COX6C CTCF CHPF2 RABL3 PRPF8 LANCL1 CCDC126 NAA50 CIAO1 DHX30 TMEM11 DHRS13 WASHC4 TUBB NAT14 COPB2 PISD PAM16 GAPDH DNAJC19 NONO FASN NPM1 ERMP1 XYLT2 AGK CANT1 RDX P2RX4 NCAPD2 RPS21 PHF6 POLR2H OXA1L TUBB8 WWOX EIF3A NSUN2 VWA8 SNRPA S1PR2 CSNK1E CIAO2B DUS2 GHDC NCAPG NRF1 LTN1 SSBP1 NHERF2 TRABD CEP192 NDUFB5 TGOLN2 EIF4A3 AAR2 MGAT4A RPL13 H1-10 LARS1 VARS1 SLC25A11 YBX3 RPL22 NDUFA13 SRSF5 PELP1 RBMX RRP1 TIMM13 STX18 NDUFB7 TMEM35A DNAJA2 CNOT9 LPCAT4 HSPA6 RPS11 MRPL11 NCAPG2 THEM6 TSR1 CKMT1A C1GALT1 MRPS28 GTPBP4 EEF2 INTS3 ENPP1 TMEM177 ATP5F1A NUP93 TRAM2 NDUFB2 UFL1 ABCD3 LTAP1 ING3 REEP5 DNAJB6 NCBP2AS2 PXYLP1 PACC1 SSB ASPH COPE HIGD2A NDUFS2 UTP20 ATP1A1 ZW10 RAD50 SCO1 GDAP1 IRS4 PSMC5 GXYLT2 PHGDH NOC4L AP2A1 SLC1A5 EEF1B2 DNAAF5 ADRM1 SRP72 SF3B6 SLC67A2 RUVBL1 UBA1 SCD5 SNRPD1 TIMELESS LARP1 TM9SF4 MPDU1 ZC3HAV1 NOC2L ALDOA ST3GAL1 SRPRB IGF2BP1 U2AF1 VDAC2 GPRC5C THUMPD1 FKRP TRAPPC10 LRCH4 TIMM8A DUS1L PSMC3 TOP1 SMC2 LTV1 PABPC4 NAP1L1 JUN MMP15 SYNE2 PDS5B RPS19 ENTPD4 DDX5 MAGED2 SFPQ TBCD PARP1 RHOT1 NT5DC2 VTI1B RBM27 CHCHD1 AUP1 SRRT GLG1 RPL10 DHRS7B ABCF1 BPNT2 UNC45A TUBB4A ESF1 KNOP1 SCD MON2 TOR1AIP1 RPS13 HIGD1A GLB1L2 ARL10 SEC61A1 ACE COA3 TUBB2B SCFD1 MYBBP1A PUS7 PRKDC FAR1 OCIAD1 STXBP3 POMGNT1 ILF2 DDX17 SCCPDH HNRNPF NARS2 TBC1D10A MSN SMARCC2 RHBDD1 MYO1D THRAP3 TM9SF3 EXTL3 CHAF1A NDUFA9 MAN1C1 ZFPL1 LDHA EPB41 PDF WDR36 ACTR1A IGSF8 SMARCA5 HELLS PPM1L TMEM97 CCT3 DMD RTRAF KPNA3 G3BP2 TTI1 SMC1A TRIM28 UQCRC2 HS2ST1 COX5A YWHAH RPN1 ATAD3B COPA PSMD11 DHCR7 FAM3C CISD2 CALU PIEZO1 FAM174A NGDN RPS5 GSTCD TENM3 MTREX FANCA RPL18 ADGRL2 PIGT HSP90AB1 SLC25A5 LRRC59 UNC93B1 SSR1 IMMT GLRX3 DPM1 TBL2 NAT10 RPS15 DDOST GALNT6 BRI3BP GPD2 ADCY6 PWP2 NDC1 NOP9 ATP2B1 ARL6IP5 TMEM106B CNOT1 NDUFS1 UQCRC1 BCAP31 YWHAG FAM120A IARS1 CPD RFC4 TTI2 TOMM20 KPNA2 CNEP1R1 TBC1D10B NDUFA8 UQCRQ PXMP4 SORT1 SKIC3 VKORC1 RPL23 TAMM41 FAM20B TUBB4B IPO5 GNPTG SRSF4 GADD45GIP1 ITGB6 AP2M1 DGAT1 TNPO3 NUP205 PIGU ME2 SMARCA4 GALNT3 TCP1 CAND2 WBP11 MCM4 RPL4 RPL30 TMEM245 CERS1 DROSHA CHST12 EFNB1 TIMM44 SNRPC B4GAT1 CEPT1 TMEM41A CKAP4 SLC3A2 GNPTAB ALG12 RPS29 TM9SF1 HSD17B10 PTPMT1 TMED9 YWHAB LMNB1 MED23 ELAVL1 USP22 LDHB MTHFD1 STX7 MYO15B NAMPT CSGALNACT2 LMBRD2 DNAJB11 STAU1 MAN1B1 RPL10A PGAM5 POLG SART1 EEF1G ECE1 SLC35E1 RETREG3 RBBP4 GALNT7 FOCAD HNRNPA3 HSPA4 SLC16A1 DDRGK1 HNRNPD GANAB AGPAT1 EPB41L3 OLA1 XRN2 MBTPS1 ATAD3A ATP2A2 DNAJC7 SEC62 HSPA4L PKD1L1 GTF2I MMS19 NDUFV2 CANX FHIP2A ERG28 EXOG MGAT1 SLC25A4 PDS5A ILF3 SUB1 TRMT10C SELENON MRPL17 MANEA STT3A PGAP4 TMPO TMEM41B APMAP PTK7 HSP90AA1 RPS17 YIPF6 P4HB OPA1 SLIT2 PDCD2L PURB MAOA MAN2A2 EHD1 OPA3 SLTM EPRS1 ARMCX3 COPZ1 RPS7 ATP5F1C OGFOD3 GNB1 USP7 GATC TMED2 ALYREF DNAJA1 SETD9 SLC39A6 KIAA2013 NME4 DNAJA4 KTN1 MOGS SLC46A2 TFB1M PNPLA6 CCAR2 CPSF6 MCM3 YWHAE HNRNPK ABCB6 VIM RPL35 COX15 TMEM33 RFC1 DNAJC25 NRM CAD RPL38 FUT8 ACLY AP3B1 LEMD2 DNAJC10 DIPK2A GLCE CCT5 DHX36 MAGT1 NOP56 SF3B1 STEAP2 KARS1 MRPS34 NUDT21 EXT2 RBM28 LMAN2 GALNT16 NME1 ITGA6 RPS9 PTGFRN ATAD1 ACTB YBX1 B4GALNT4 SERINC1 PTTG1IP SRP68 RPLP2 PPP2R1A CXCR4 UQCC3 UGT8 TRMT1 VAMP8 NCSTN COPB1 SF3A1 HNRNPR HP1BP3 ENDOD1 FANCD2 TMEM167A PCBP1 TNFRSF10D NOP2 UXS1 MBLAC2 MACROH2A1 PRPF4 CTNNA1 TCOF1 DHX15 EXOSC10 RPS28 AP2B1 DYNC1I2 FAF2 SLFN11 GOLT1B SRP9 RPS24 XPO5 HNRNPUL2 TPP1 DDX1 WHR1 ACSL4 VCP RPS16 RFNG MRPL10 PHB1 PIGK PXMP2 RPL31 LCLAT1 STX8 SLC25A6 ERH NDUFAF4 CSDE1 RPS3A PRPF31 SNRPD3 SLC35F6 HADHA MCM7 CCT4 SMIM20 HNRNPM LIN28B MAP7D1 PHKB USP9X MAN2A1 PPP2R5C CLN6 LPGAT1 LMBRD1 BRAT1 LPAR1 NIPSNAP1 DARS2 MISO1 FADS2 CCT8 IPO7 MMS22L GOLGB1 YIF1B GALNT10 LETM2 TMED4 TUBA8 SLC1A3 SLC39A14 HACL2 XRCC6 PABPN1 RCN1 TMEM161A IQGAP3 VTI1A HNRNPAB NIPBL ELOVL5 CYP2S1 RPL15 DSP RFT1 SEC22B MRPS9 COXFA4 PURA PGRMC1 FAM3A DYNC1H1 PHKA2 EIF2AK2 TFCP2 CDS2 RPL18A IPO11 PRPF6 HSPA9 GOLPH3 CCT7 EIF2S1 NDUFB10 STRBP NARS1 CNNM4 C1QBP POLRMT STOML2 SF3A3 PEX3 SSR3 RRP12 RTN3 ATP5MF SERBP1 SF3B3 H1-2 SPPL2B PES1 NHERF1 TRAM1 CNNM3 CNIH4 SPTLC2 ARFGEF2 RPL27A RPL11 QSOX2 TPST2 SLC27A2 AFG3L2 SIGMAR1 LETMD1 CSNK1D IQCB1 IER3IP1 ZC3H4 VKORC1L1 RER1 RBM26 GATB TNFRSF10B TMX1 SLC25A3 VAMP2 BCS1L TYK2 HNRNPH1 DHCR24 CLPTM1L RPL5 DHODH SLC30A9 DOCK6 SLIRP EFTUD2 U2AF2 JPH2 MGAT2 HNRNPA0 PHKG2 PSMD1 CLPB PGRMC2 STX4 GRWD1 ATP5F1B H4C1 BCKDK RPL26L1 HSPA8 SPTLC1 PDIA6 CAND1 PREB TMPPE SLC25A17 RTN4 PLOD1 GALNT12 TMEM68 MAN1A2 FAM241B ECSIT HNRNPL AP1B1 TMEM126A MATR3 TOP2A SNX25 NDUFA5 BCAM TMEM109 NEMF COQ8B DARS1 LYRM4 SRP14 RPS12 XPO6 TIMM50 NDUFB4 PIGS RCN2 GLT8D1 RPL27 PDHA1 NUDC CYP2U1 NDUFB9 TOMM70 AIMP1 VDAC1 AAAS GALNT1 MTARC2 GALNT2 CDC5L TARBP1 FTSJ3 HSPH1 TRMT5 BYSL GPAT4 NMT1 HEATR1 SHMT2 TSFM ESYT2 RPS4X GTF3C3 RBM39 REEP2 TMED10 ACTG1 RPN2 FDFT1 GCN1 SRSF3 HNRNPC ARL6IP1 NUCLEOLIN AP3D1 ZFR RTCB DRAP1 RPS15A FANCI GOLM1 RPS23 PSMD7 B4GALT5 LPCAT1 RPL36 NDUFB6 DAP3 FAU NUP107 XPOT FLNA STIP1 NSUN5 RPL12 ABCB10 DNAJA3 CHP1 PEX16 DLD LEMD3 ATP5PD NDST1 ZNF787 CREB1 MYH9 FMNL2 TMEM192 WDR4 CHST14 SLC25A19 B4GALT3 RACK1 WASHC5 PTDSS2 HNRNPA2B1 QRSL1 UGGT1 COA1 CBR1 MTDH SLC27A3 AURKA TSKU STX12 B3GALT6 ELAC2 IGF2BP2 SACM1L CYC1 DGKE RBBP7 ATM RPS3 FASTKD4 CPT1A DDB1 RPSA QPCTL PRPF19 DHX9 DDX47 TELO2 FAM162A CCT2 COX20 SLC25A42 RPS20 POLR3A POLR1C COQ8A MDN1 DDX21 AURKB NOP14 TMCO1 SNRPD2 RPA1 HAX1 EPB41L2 EBAG9 PON2 IMPDH2 RPL7A HNRNPU RDH14 MRPL4 CDK1 GRPEL1 LMBR1 CYB5R3 STEAP3 SLC19A1 MRPL12 SMC4 SFT2D2 G3BP1 DHX57 PRPS1 RPL7 OSTC NDUFAF3 ELOVL1 B4GALT7 TMEM201 TSLIG3A RPL17 COPG2 EEF1D B4GALNT3 RPS8 HACD3 FUS POLDIP3 ABCB7 EI24 HNRNPH3 RPL32 NOC3L PARP16 TMED1 PNPLA8 EGFR YWHAZ GSTM3 TEX10 VAPA PRPSAP1 ITGB1 RPL26 HNRNPH2 AAMP ACAD9 SRRM1 MRPL38 RFC3 HSD17B12 PPP6R3 PGS1 GOLIM4 MYO19 CCDC167 SCAP SNRPA1 MANEAL MRM3 IPO4 RPS18 SLC25A1 HROB VAMP4 C15orf61 TCTA NME3 GSTP1 AP2A2 NFS1 DCTN1 GPAA1 CDK5RAP2 CDC42 NUP188 MSH6 PHB2 GNL3 UQCC1 NCAPD3 ENO1 LRPPRC MTARC1 SEC61B NDUFS3 SART3 GRSF1 CSE1L RPL24 SLC35F2 PRDX1 PRAF2 SNRNP70 GOLPH3L SYNE3 SSR4 TRIM25 ALG1 NME2 GOSR1 SGPL1 EXT1 SRPK1 RUVBL2 IPO9 PABPC1 HNRNPDL RPL3 TP53I11 TECR NDUFS7 DDX41
